Paper: PMC12256796 (part 1 of 2)
Source: Rummagene, which extracts columns of genes from supplementary tables. Genes are given as human symbols even where the study used another organism, and not in the table's order.

Column: mmc2.xlsx-Table_S7-Unnamed_22
Genes (2357): EDEM2 AKAP13 MED4 ARMCX3 ATAD5 SLC25A5 ATP13A2 LAG3 RAD54L2 AAMDC POC5 GIPC2 EPHB1 IQCN SMAD6 NRAP TLL1 TTC6 RAB2A HLA-DRB1 INS-IGF2 CD300LG TMEFF1 CGNL1 STX1B PCSK1 PDHB MEGF11 E4F1 KLB NAA38 EPHA1 MAP3K14 SVEP1 COL4A2 KDR PGAP3 ASCC3 TBX2 COX7A2L MAP3K5 HNRNPUL1 TMCC1 PRKX NHEJ1 MYBPHL CD163 CPT1A LMO1 PROX1 PHF21A CNOT4 PAK2 DEFB116 RSBN1L TRAF7 CACNA1S UBTF KIF9 DGKB FBF1 LINGO2 PRTFDC1 PTTG1IP CCDC91 ART4 GIGYF2 UBE2D3 EXOC3L4 GPR65 AKR1C4 GLS SERPINB9 ANGPT2 BICRAL MRPL14 SLC22A1 LIN28A SLC5A3 MMP25 OLA1 ADAM15 RIC8B ACSL1 GET4 JPH2 COL16A1 SLX4IP PDCD5 EDNRB PLS1 MLXIPL FBRSL1 DCST2 C10orf88 BTD GALC APOLD1 WFIKKN1 ZBTB38 IAH1 FOXP2 BBX HLA-DQB1 UBE2G2 TRPM3 GAS6 CEP120 ERAP2 IGF1R FAM222B EIF4E3 GFPT1 LMNA PREP PAQR9 XPO7 PSMD3 TTLL5 ERP27 GTPBP2 STK11 ADK CD33 LAYN SNRPD3 EIF5A2 MYBPC3 DPF3 TSBP1 PIEZO1 MMAB ZNRF3 NCAM1 AKR1C2 INPP5A TNPO1 MNS1 SLC23A1 B4GALNT3 PKN2 MICA RPTOR CFL2 RFTN2 GJB7 GALK2 COL18A1 BLK CHMP3 PRORP UBE2K CLYBL ARHGAP17 TRIP11 PDE3B SGSM2 SMG7 SLC25A37 CIMIP6 FBLN2 USP35 ATG5 PLPPR1 MEF2C PTPN1 GPR83 CAPZA2 CYRIB WNT6 SUCLG2 HOXC12 CTRB2 INTS8 IGSF11 SLCO1B3 CNNM2 FCER1G HBEGF MAPKAP1 HECW2 ITGB8 FGFR1 CLCN4 TIMD4 IGFBP5 DDX27 RETREG1 FAM133B ACYP2 ADGRL4 AKT1 TNFRSF11A USP4 AMPD3 SLC25A43 RABEP1 FAM110D SLC35A2 COBLL1 CLDN11 QSOX2 ST3GAL3 AP3B1 GLB1 PGAP6 SBNO1 NTAN1 SOD3 GLT8D2 C3 TFB1M AP2A1 PDILT HHIP FLNB PAQR5 DRC3 HDAC7 PRKAG2 TFDP2 KCTD9 ASTN2 NRCAM ANKS1B INPP5B ANKRD11 PCLO DNAJC11 BRINP3 ZFPM1 GTF2IRD2 PPFIA2 ISCA1 TRIM59 TMEM175 RBPJ CTPS1 CYP21A2 FN3K FUT6 PAM ZNF462 GRAMD2A NR3C1 NWD2 FAM120AOS CACNA1A USP43 DRAM1 NLGN2 RAPSN SLC7A1 ZBTB46 IGLON5 SLC67A1 TRDMT1 MACF1 RREB1 GPSM1 SIK1 INO80E PCNX3 COL9A3 UPK3B ZFAT IFITM2 FOXP1 TRAP1 ABHD15 HS3ST3B1 CHD3 KCNJ13 MKLN1 SHROOM3 APOE CEP68 QSER1 C12orf42 IL11 ELOVL5 WDR81 TNFRSF11B DGLUCY PRMT7 ARAP1 VAMP5 CLDN10 SERPINA1 AHSA1 HKDC1 MAMSTR PSMD2 CYTL1 ARRDC2 RCL1 BRD10 TRIM31 SMOC1 PTPN21 JARID2 ATP5F1B MAP3K3 DOT1L CALD1 RELN MTCL1 CTNNB1 HIVEP3 GLTP SPC25 ABO ARHGAP15 KCTD17 PTPN2 UVSSA CASZ1 MYO1F IGF2R GPCPD1 GSTM1 F2R ADAMTS8 DNAI4 CARMIL1 RPS6KA3 PLEKHA1 SSBP2 MSL2 MYCT1 RUNX2 PRSS53 APOC1 GLP1R C1orf54 ECPAS CPN1 E2F3 SNAP91 TNFAIP8 BAG3 SH3KBP1 CBLN3 RBM39 PLCE1 BCL7A GHR GNA12 BCAS3 CYFIP2 CDK2AP1 MYO5C PEX10 COLEC10 MSR1 ACAD11 DOCK1 ABHD12 SERTAD2 CASQ1 WNT3A MARK4 DAB2 LRRC25 RPN1 P3H2 RSU1 MYPN BUD13 MAP2K5 ANK3 PRKG1 PMF1 ZNF800 QNG1 BCL6 KDM2A EXD2 ODF2L KCNQ1 RNF220 SOX6 HNF4G GRIN2A GRB2 RXRA NBPF3 ORC4 ATXN2L SDCCAG8 LNPEP ZSCAN25 ANKFN1 CBX8 CNNM4 COPB1 DENND5B DIDO1 BCKDHB OR5V1 WWP1 CPEB4 SLC25A47 GATAD2A TRPS1 FADS1 CCDC47 TSPAN3 EIF2AK3 SSR1 TOX4 ABCG2 JAG1 GPR173 SH3TC2 EVC TMPRSS11E HBG2 CCT2 HLA-DRB5 CES1 UBE2R2 TMEM135 HLF SIPA1L1 MED24 KLHL22 ITPR2 UGT2B7 ARPP21 BAIAP2 PPARA STK26 FAM13A SPTBN1 NFIC SND1 PCGF6 RAD52 CBLB LY75 SH3YL1 NFIB SBNO2 AAK1 SKAP1 MOV10 INKA2 MTMR3 SHROOM2 ATP2B1 CBY1 HMCES DEFB121 KCNJ15 OSGIN1 BMP5 PDE4D PSMB5 TERT ALDH1A2 VGLL4 RAD51AP2 OASL ADGRB2 RTN4RL1 TRIM66 TNRC6B ANKH LHPP BCL2L11 BCL2L2 GOLPH3L ENSA AOPEP PRIM1 ITCH TLN2 COMMD7 IPPK ANXA9 GTF3A ESR1 FOXK2 ZBTB7B IFT172 NSD1 ZNF608 PLEC ODAD2 KCNE4 GABRA3 EXD1 FGF10 VPS13B ASGR1 JAZF1 ZBTB20 BNC2 KREMEN1 MYH16 KDM4B DIS3L2 TASOR2 COL1A2 TTLL11 ASZ1 DGAT1 CSTPP1 ZNF329 SLC15A5 DYM POR MAST3 ZFP92 FRYL DMD DDHD2 CHD1L BMP8A UBR1 PAPPA PACS1 ZSWIM6 PDE11A SLC39A8 BPTF TTC34 TENM3 COL4A3 PKHD1 EEF1B2 KIF1B KCNT2 DCST1 BSN PHKG2 TENM2 PBRM1 HORMAD2 ULK1 CMSS1 CCDC141 ERBB3 ARID5B TMPPE CAMK2B RPL3L ATP2B2 ME3 PLCH2 MGA TAOK1 MCL1 PA2G4 UBAP2 CHD9 FLCN CRTC1 MTMR11 CENPP PLXNA2 FGFR2 ARHGAP24 COPG1 RPS6KA5 LITAF TRIM46 RAD17 YWHAB BCKDHA NPR3 TMPRSS6 TRPM6 STRN FOXN2 EGF HRCT1 SLC7A6 TRIM6 DAB1 OPRM1 FBXO21 CNP WDR20 TFR2 MTIF3 CADPS2 SPICE1 FNDC3A RBMS1 ANAPC10 MITF PRDM16 IGF2BP2 TMEM45A CDKAL1 PSRC1 GRAMD1B ZSCAN23 IRF5 SREBF1 CRIPTO3 SAMD8 ZNF470 OR4C11 PXK NANP SULT1A1 DNMT3B ARL17B LGR6 GALR1 RBL2 SEC24C TMEM119 FLI1 IFIT2 BCAP29 TCTN2 FCGR2B HNRNPK TAOK2 CYP3A7 EDC3 ZNHIT6 DEPDC5 STRA6 DAPL1 HAUS6 CATSPER4 ZZEF1 MAST4 SEPTIN9 MAPT MVB12A SMC1A RBPMS LMAN2L PER3 NAPB GAB2 CLEC16A OPRD1 ZNF483 LRRC10B TENT5C PRDM6 ETV5 WNT5B KYAT3 TYK2 MRPS31 CHD2 KCNK6 NRG1 EBF1 IL1RN TRPC4AP GML NADK CD2AP ZNF518A SLC35D1 SHBG KLHDC7A PLA2R1 ARPC2 ZNF420 COL24A1 MPHOSPH9 CCNT1 RRN3 GPAM ZCCHC8 TNRC18 NCR3LG1 CASP7 ADAMTSL3 FLT1 WAC RPS6KA1 CADM1 ITSN1 CLDN7 TRIM73 SRPX PIGB RFX4 FUT8 BCAR1 PCYT1A DMAC2 CRAMP1 UTP4 WWP2 MACO1 EIF2AK2 TRIP6 TEX101 MUC6 LOXL4 SPI1 PRRX1 MYLIP ONECUT2 NSD3 PGS1 MUCL3 STEEP1 GMDS HELZ2 SPRING1 CD36 TSPAN9 PRPF6 SLC25A12 SPRED1 ZNF628 CUX2 G3BP2 TIA1 FBXL20 ZNF143 TNRC6A CELSR1 RGS6 RPS6KA6 PDGFRA SLC30A5 MAP3K7CL EVI5 PTPRF KMT5A HAS1 AGPAT5 ASXL2 SCARB1 MAL2 TMEM219 ERCC6L2 CCDC13 SPDYE1 GLYAT LRCH1 INTS7 CYP19A1 UPF3A DHRS9 ETHE1 DAGLB NUP160 MYADML2 ABI2 IGDCC4 ATF7IP BRAP CALN1 MBOAT2 SVIL ADH4 GABRA2 ADAM30 TWIST2 HRG NF1 ELF5 NFIL3 ACO2 AFG2B OBSCN PML SLC22A16 TPM1 PJA1 SLMAP SPATA18 EZH1 PAX8 ECM2 SPATS2L SLCO1C1 ITGAD FN1 SWAP70 TSNAXIP1 AFF1 GPBP1L1 CARNS1 KLRG1 TCEAL4 DGKG CAPZA1 EEF1AKMT2 SUOX CACNA1C TMPRSS2 CLDN14 TPPP PKD1 MEGF9 TSPAN6 NOS1AP PTGER4 CHEK2 ARHGEF12 SV2C COL6A2 ERBB4 CASP8 NPEPPS REXO5 SIX5 EXD3 BRWD1 NR2F6 PXN HLA-DQA1 ELL SORBS2 TULP1 NUP62CL DARS1 ATP11A VWA8 CABLES1 SMAD3 MEOX2 PIK3AP1 DACH2 IMPA2 GIPC1 RUNX1 LIN7C DOC2A ARSL GLIS3 TMIE TAOK3 RAB21 H2BC5 SMU1 CSNK1G3 IGSF23 KLHL29 NEK8 BRD4 PRRC2C SCAND3 PALM2AKAP2 CTSH DR1 MRTFA NR1I2 NCOA7 CAPZB MMP14 RAI14 HNF1A RRAS2 UBXN7 ZNF112 CCR3 CLIP1 GRID1 EYA2 FILIP1L AKAP7 EHBP1L1 SNUPN MGAT3 TRIM5 SULF2 PCK1 GNL3 KLF8 HOXA13 LILRB5 CDC42SE1 MMP2 VSTM4 HMGCLL1 WDR62 HERC1 MAP4K5 HEPH OR9G1 JMJD1C ITSN2 KPNA2 TREH HPN WRN RTL9 PPM1J KIZ MAD1L1 RAB11A FFAR4 ALKAL2 KIRREL2 BANP SPSB1 WSCD2 CUX1 ADAMTS19 CNIH3 IL6R MYH11 SULT2A1 ADAMTS2 TANC1 MIMS1 RNF212B CRIM1 LCORL DOK2 FAM177A1 LRP11 KIF13B PHACTR1 WDCP ABCA8 HPS5 STBD1 SMARCA1 MOK BTNL2 ATG7 TNFRSF10B GAPVD1 UBQLN4 CEP89 UBP1 CATSPER3 LPCAT3 FSD2 TDRD12 PCNP GNG2 TRPM7 MS4A6A E2F7 USP1 COL15A1 TTPA AKR1C3 NPHS1 RPGRIP1 SENP7 CASP9 NADSYN1 PIP5K1B MYH9 APOL3 TEX11 PTPN13 CLASP2 ABCB10 NFYA CDK12 PRRC2A STK36 RASGRF2 RGL3 MCUB NECTIN2 KLRC2 BDH2 GNAT2 SSPN TMEM50A BIRC6 ANKRD6 CRTAC1 PFKM MLXIP SLC41A1 SPTY2D1 PHKA1 NPC1 RAC1 FARP1 MYRF BAD HBS1L WWOX GNB4 ARL14EP RGP1 PTK2 SLC30A8 UNC79 RERE GH1 RPL28 SLC2A2 NCAPH ATXN2 SPATA33 UBN1 WWC2 H2BC4 ZC3H12D DLG1 SOCS2 MEP1B CRISPLD2 RAB38 GSTA5 DENND4C SLC34A1 NID2 RHPN2 ANK1 MICAL3 ARHGEF11 AP5B1 PLEKHA6 MRC2 CD163L1 UNK CHRNA4 FERRY3 PIK3R3 SP3 ZNF236 PCSK5 M6PR TMEM267 COL12A1 SPDYE18 ERLIN1 CPED1 ENPEP WDR87 ELL2 FHIP2B TNKS2 RTEL1 NIPBL DNAJC16 TENT4A CHLSN BUD23 CEP192 JAK1 ASCC2 GINS1 STK35 ANO7 SPTA1 CABCOCO1 TGIF1 USP7 GJA1 SEPTIN14 CCDC3 IPO9 CLNS1A ACSF3 ELN PTCD1 CACNA1D MANBA QRICH2 PCCB N4BP2L1 TM4SF4 LRP4 GRIA1 TTN SNRPC HMGCR TRMT61A NPR1 SIK3 RALGPS1 CCDC66 FLT3 TFAP2B PTBP1 IL1R1 RNMT SLC22A3 RPH3A NME9 PITPNM2 SELENOP ZNF436 STAB1 PHC1 ITPR1 KLF15 EMC3 LARP4B ADH1B NPIPB8 SERPINF2 COL11A1 IRAK1BP1 BAIAP2L2 LCAT EPB41L3 HDLBP ADGRL2 TBC1D5 PMP22 VRTN CMTM6 ZNF638 TMC6 ZFP1 ARCN1 RIN3 FNBP4 CHSY1 TACR3 PTPN14 SOX1 GOLGA2 C2orf42 FADS2 RGS17 EVL ATP2A1 UBE2Q2 HDHD2 GNAS R3HDM1 RARB ARHGEF3 NRXN1 SMG6 ADGRV1 AGBL2 A1CF LIMD1 SDC1 INPP4A SGCD PLPPR3 FBXL17 GEM PRR12 ZCCHC7 PHLDB1 LRRC36 SCN5A CHRNB4 RBMS2 SNX10 PIP5K1A TLE3 NDOR1 ZAN FRK JADE2 AADAT CAST ITGB5 ASXL3 MSTO1 DDX18 SNX17 ZMIZ1 NFATC4 TCF7L1 ITM2A DDI2 EDEM3 EFEMP1 DAG1 RAB1B AK5 LCA5L FAAH2 LHFPL2 PEPD DMTN AFF3 VPS13C STAU1 WNK1 LSM3 CUBN GNGT1 AFG2A SLC8A1 PEX2 KPNA1 ZFTRAF1 SCUBE3 AKT3 IP6K2 NUFIP2 ERLEC1 SLC17A1 H1-6 MTX1 NISCH PPP6R2 USP34 MIEF1 ICMT CDKL5 PLXND1 TRAIP DROSHA CLOCK DLC1 IP6K1 ACAN USP3 KIT FAM53B SLC4A8 SSTR5 N4BP2L2 MTHFSD ANKRD26 SLIT3 MYO9A TLE4 PPP2R3A STOML1 MIDEAS RBFOX2 SRM IL1RAPL2 BANK1 TP53 DPEP2 TCF7L2 FAM47E PRKAR2B DPM1 IL13RA1 VIRMA ARHGAP29 SLC47A1 CCDC171 TFEB DNMT3A FBXW11 MFAP3 HDHD5 KLF10 TNFRSF1A AKAP6 BAG1 GDF15 KCNH2 DTX3L RSF1 CHD6 TJP3 SPTB RHOBTB3 ANKRD55 PIP4K2A CASC3 FAM13B BAZ1A ERBB2 ARFGEF2 MTNR1B UGT1A1 SEM1 JOSD1 HEATR5A ZMIZ2 SUMO1 PROSER2 MYBL2 AMPD1 RASGRF1 MACROD2 ATP2B4 AGBL4 UBA7 ZNF561 INO80C DNAJC13 MPPED2 MTCH2 TCEA3 HOXD12 SPAAR ZNF76 ZBTB4 KDM3B ADAMTS14 GSK3B ABR FNDC1 CFAP57 EAF2 DRG2 RAPGEF3 TBC1D8 ARL15 C10orf71 RAB5B RGS19 THRB ERI1 COL5A2 HS6ST3 BMPR2 CSHL1 SMOX SYMPK RTN4 FER TNFSF12 NINL RSPO3 KCTD18 TENM4 LRP6 CPNE7 GBA3 PRR11 DENND2B GLI2 TRMO FKBP15 ELF1 CYSTM1 GPT FBXO22 MAX L3MBTL3 SNX31 APOBR IGSF1 ZFAND2A GPC6 POU6F2 CNOT1 PAG1 LNX1 FHOD3 MYO3A EHBP1 FOXN3 DOCK7 SLC35E2B ZHX3 RAB11FIP4 KLHL40 SPMIP2 RHOBTB2 LIN28B SRPX2 C4B ZFP91 R3HDM2 ABCC2 TTC28 SUPT3H ABCB9 YWHAH VTI1A KNTC1 CTDSPL SLC27A6 SH2B3 GCKR AFAP1L2 LRRC43 LEF1 GXYLT2 BCL7B NOSTRIN AP1B1 AUTS2 RERG SOCS5 RNF123 ANTXR1 RAB8B WBP1L MST1R ZC3H11B NRXN3 UNCX MAU2 MAP7D1 VMP1 GATA3 HUWE1 PIAS1 SMCHD1 TMEM167B NCOR2 MRAS ADAMTS7 S1PR2 PLA2G12B LMTK1 PARP12 ST3GAL4 MRPL21 ITIH1 WHRN POU2AF1 PIGP HYOU1 PLXNA3 ARSG BDP1 SNX19 LAMA5 PTPN3 SGCG POLD3 NFE2L1 NOLC1 HSD17B13 ARMS2 CDIN1 SLC16A2 ABHD17C HEY2 RGL1 ILRUN ZNF423 ZBTB7A FBLN1 BCL2 DGKD REEP3 PAPPA2 KDF1 PCSK9 SYNE1 TBL1XR1 PDE4B SIX6 ABCA6 TP53I11 GTF2B SLCO1B1 HK1 SMC6 GIPR MATCAP1 LCT GUCY1A1 P2RX7 FOXO3 MAST2 EFR3B SPPL3 SESN1 PFKFB2 TMPRSS12 AKR1D1 CFDP1 DCAF1 REEP5 CFH FAM227B SYNJ2BP ACVR2B SLC38A4 DLG2 SEPTIN2 NCF2 ELOC DLGAP1 RYR2 ABCG8 PIN4 PELO SYT17 SKOR2 ZC3H4 TNFRSF13B WLS SLC35F1 FTO FHIT DDX23 UBE2L3 ULK4 TCF20 TIPE3 FSIP1 FNIP2 C19orf47 FRMD7 PALLD AOC1 MGAT5 ADGRD1 FYCO1 ATP8B1 GAK SSH1 FUBP3 ARHGAP6 ADH1C EYA1 PIBF1 FUT3 LYSMD4 TSPYL2 GRB10 FAM117A KLK10 DNAAF9 FARP2 LIPG SLC12A8 FBN1 ANKRD40 RER1 DIP2B SLC15A2 UQCC1 TRAF3 FNDC3B LAMC1 SELENOF KLHL42 ITGAM MFSD12 PMFBP1 CYP2C19 C4orf17 ZC3H12C TENT2 NOB1 HEPHL1 TNNI3K COLEC11 MFGE8 DCBLD2 P4HA2 NEK6 VCAN DENND2A IGFBP3 CDH13 LRRFIP2 ERG MAP2K7 MED23 PNLIPRP1 ESR2 SLC25A26 TOX2 WDR91 SORCS3 SLC22A4 HDGFL2 SLC44A4 KCNK3 ETS1 SLC17A8 COL25A1 L2HGDH ADGRG6 CCND3 ZHX2 CCDC12 RBFOX1 RSRC1 BAIAP2L1 TRPC7 FCHO2 SHLD2 UIMC1 ABCC8 LRP5 EIF4G1 ARID3A IFNL3 ABCA1 TAL1 PARP10 CADPS TSHZ2 STXBP5 RNF212 SH2D2A TSNARE1 TBX6 CBFB ST3GAL6 MAP7D2 ECE1 MFHAS1 AHNAK NCOA6 PON1 FLG SNX11 CS SAG SLC22A12 MAPK3 R3HCC1L RASIP1 TMEM121 TTC36 TLN1 SLC25A45 NUF2 ANAPC7 KCNJ16 TTC39A IGF1 GFRA1 NDUFAF6 RFX8 SUGP1 LRBA SLC45A4 PDE7A PPIP5K2 SLC17A3 TMEM176A NLRC3 GTSF1L PIDD1 ZFYVE1 ZPR1 WIPI1 ARIH2 NAP1L4 RNLS NUCB2 GYPC VEGFB AK7 TET2 SLC9A5 PIEZO2 HMGN1 MECOM NEK4 TM6SF2 FABP1 MTF1 UGT1A6 STRBP HEATR5B AGO3 MYO1H SETBP1 TLCD3B APBA3 PDE7B CNOT9 SEC14L6 FGF7 NPLOC4 AIG1 INSIG2 TMOD3 SETD1A PPIL6 XPNPEP3 TRIM71 ABCC1 ZNF536 OBP2B ZGPAT MATN3 MOGAT2 CYP2A6 MADD AKR1A1 NUP98 B4GALNT4 DPYSL2 CDH1 BMP6 TGFB2 AXIN1 PTGER3 ELOVL6 CLCNKB PRKN PHTF2 SYTL4 DMGDH GLS2 BACH2 ARID1A FBXW8 TRIM58 SPINK8 GREB1 SLC25A16 PRKCA KIAA1614 CD68 UBASH3B WDR72 PDIK1L PPARD EMP1 DGKH ARHGEF6 APC RAPGEFL1 EIF2AK4 TBX15 APOH ZNF799 FMN2 ITIH3 CPNE4 ARHGEF28 MGMT PARD3 TP63 SLC6A13 LAMA2 GPC2 PNPLA7 XRCC1 PEMT IQCK ANKRD28 TRAM2 SLBP ZBTB35 UBE2Z CSMD1 LACTBL1 RIT2 NIBAN1 AHSG TBL2 FHL1 MCM9 UGGT1 C11orf65 BCL11A USP36 MIER3 DCDC1 GOT2 ADCY5 SLC14A2 INS FKBP4 YLPM1 CLCN6 ABCC6 CCDC170 NARS2 OPCML TTC19 GTPBP1 SORCS2 DCLK2 FABP2 ATF1 ANO5 SH3GL1 ARHGAP42 COQ5 SYNJ2 TUBD1 PDZRN4 FAM117B USP54 GAB1 CAPN12 IRF4 CREB3L2 RC3H1 RHCE SPHKAP NUCKS1 LRMDA IFT80 NRIP1 ANPEP AP3M1 ABCB11 DOCK11 PLEKHM1 CLEC4M GPR39 GUCY1A2 DYNC1I2 RCN3 NFATC3 CYP26C1 SGCZ ADCY9 GTPBP4 LOXL1 RICTOR BIN3 TRIM13 CMIP ARHGEF40 PRUNE1 TEF PLCL1 ROBO1 NEB RPAP1 CACUL1 SLC7A9 ADAR HMGA2 ANGPTL4 SIPA1L3 PPP6R3 RAB37 RMC1 TASOR HLA-A ANAPC4 DHODH CFHR2 ANKDD1B EFL1 MEGF10 SOS2 SPECC1 CYP7A1 CHRNB1 ASCL4 SRSF9 AVL9 ITPK1 MIPOL1 BRWD3 PPARG TASP1 UBE3C SEC23A INSC FAF1 THOP1 TCERG1L MCMBP DCC AP3D1 MLLT10 DOCK5 ASB9 EFHD1 UTP6 FAM120C FGD5 ZNF438 TRHR SUFU MYO9B STON1-GTF2A1L GHSR NOTCH4 DNAAF10 NOXA1 PATJ MAFF SOX7 GSTA1 ETV6 CD276 EXT1 RBM47 RABGAP1L CACNB2 SFMBT1 NTNG1 HCAR1 TTLL6 COG5 SSH2 EZR THADA PAFAH1B2 H1-3 ADAMTS5 EHF PTPRJ RUNX3 CETP HNF4A RORA FNBP1 TEX29 NMU KCTD15 CCDC33 LTBP1 TMF1 DPEP1 LRPPRC CCDC152 LIN54 DNAH11 ARHGAP19 AUH KLF11 RAB19 CALCR TCF4 DNMBP MBNL1 DGAT2 ITGA1 PTPRB DAPP1 GOSR1 TRIM24 GFI1 LSAMP ARID4A HERC4 ADO COL4A1 HS6ST1 LRFN2 OR12D3 STC1 PLAC1 PDE6A RNF144A KCNK5 ZNF521 SEC23IP COMT C8orf34 MEAK7 PTPRC CELSR2 GKAP1 ANKS1A PREX1 ADAMTS17 ITPA RORB CFAP61 PFKL PEX14 BTAF1 BMAL1 KLC2 EFCAB8 PALS2 SWT1 ESRP1 MARCHF8 NYNRIN XPO1 MTARC1 ABCB4 PLA2G6 XKR6 SUGCT EXOG PRXL2A KCNG3 NDUFS3 GALNT2 ENPP2 NCAPG SNRPD2 ACVR1C SLC7A7 NCOA1 CPZ SRRM3 ASAH2B ANGPTL8 CNTN2 WARS1 CTBP2 C9 CCDC6 GGT1 TAF4 PPP1R21 CERS2 KCTD10 RRBP1 TIAM2 UBXN2A WNT2B MAP1A ILF3 ZNF710 DNAJB4 PCGF5 SYAP1 ARMC2 TMEM184A SNAP47 ZRANB2 VLDLR PSTPIP1 LARP1B RMI2 ASAP3 SLC12A2 RSPO2 SEC16B A4GALT RBM19 PTPRA NT5C2 DOCK6 PSD4 NSF HDX UBE3D DNAJC27 MCM6 CCNA2 MYEOV LUM RBM5 SKOR1 PRKAG3 SYCP2L SLC30A10 PITPNC1 SP7 EFNA5 CKB PCBP2 SMARCC1 HM13 NLRP3 TLK2 IL12RB1 ADARB1 TXNL4B PEAK1 CPS1 LEPR CYP2R1 GLCCI1 TAB1 PDE3A WBP4 HIPK2 CYB561D1 KNG1 COLQ GGT7 PRRG2 PFAS GRHL1 APOB DGCR2 FAM53C RETREG3 FLNA GALNT5 RARS2 IL27 HDAC9 MTF2 SBF2 NOL9 SOAT1 ACMSD ANO3 THOC2 KIF18B FEN1 C1GALT1 LRP2 NPC1L1 IFI30 RPS10-NUDT3 SYN3 ELF4 CLN3 SMARCAD1 DLK1 KCNJ5 IQCH EML4 GLCE NFU1 NME1-NME2 PDE1A C3orf85 ZBTB7C SLC22A24 GSTCD PABPN1 EFCAB13 CCDC93 CYBRD1 VIL1 TRIP12 FOXD2 CGGBP1 RBM6 IGF2BP1 ADAMTS10 ADCY3 MOXD1 IQGAP2 ZNF827 ZFP28 SCARF2 INPP5D ZKSCAN8 ATP5MG GLIS1 PNPLA3 RAF1 PAK3 GHRHR SOX5 TIMP2 GOSR2 ANKRD13B ZFAND4 ARPC1B LEKR1 EXTL1 CALR INHBC FBN2 RGS14 ZNF689 ST7L MARK3 FEZ2 POLG2 ADRB1 PHIP HEG1 MYH6 CCDC50 SETD2 EVI2A PPP3R1 MLIP LMTK2 NFAT5 MEF2A STEAP2 SNF8 SLC4A10 ZC3HC1 LHX3 ADAMTS6 FRZB INPP5E CXXC5 COX14 GSTT2B EYA4 LDLR ZBTB10 B4GALT1 PLXNB2 GAS2L3 PDGFD HFE PIK3R1 DUSP3 CD109 THBS3 PLCB1 EFEMP2 DTNBP1 C22orf31 GASK1A BICC1 MLH1 PCDH17 SIDT1 DCTN2 PSKH1 POU2F3 CELF1 COL2A1 STAT3 RHOA CWF19L1 CELF6 TMEM258 PABPC4 ZNF607 MED1 PLEKHG1 VEGFA NUDT6 SNED1 HSD17B12 CPA4 LUZP1 FAM114A2 PRDM5 ZNF652 INSR AKR1C1 PTPA ZNF568 CYTH1 DOCK9 DEPTOR BLTP3A GFPT2 MFSD6 FCGR3A HCN4 C1orf185 BORCS7 PAMR1 SETDB1 PLCB3 HLA-C RAD51B MIER1 LTBP2 CMTM7 B3GNT7 VPS13A DDC ZNF678 BDNF LLGL1 MCPH1 STARD3NL CDK6 HSPA4 ARHGAP10 TSEN15 REPS2 PTCH1 ATAD2B ZFPM2 RASA3 RFC1 ARPIN KLHL27 JHY ESRRG CD151 NFATC1 TULP4 MME TP53BP1 UBE2D2 C9orf153 CERS5 FUT2 PHF2 FGF21 SIRT3 CCBE1 ARMCX6 EIF2B5 GPR139 TFCP2L1 AKNA DBH SRR HNRNPD C20orf173 HGFAC UBE2E2 PNPLA2 PHC2 FGF6 CFL1 KISS1 ZNF275 ZC3H7B FAM234A PLAGL1 RAI1 CHD7 NFIA ZNF563 SNX13 STAU2 SKA2 FES LPL RNF217 DLG4 SLC17A2 ERC2 SPOCD1 PRLR CADM2 DHX38 BAG6 NFE2L2 NRG4 TNXB EXOSC10 TMEM150B ACTN3 GALNT18 LIAS LMOD1 DNM3 ARHGAP27 NUDC FOLH1 EPB41L5 ERGIC3 PTPN12 SLF2 KAT5 AS3MT INO80 LATS2 NR1H3 PKN3 FHIP1A STAG1 SNU13 LPA PARN TGFB1 SLC39A4 FGF1 SHOX GATA4 IL2RG SKI MTOR FGFR4 ZCCHC2 TUB RALGAPA1 RNF185 UBE3B CASS4 SLCO1A2 TNFSF13 LRP1B LAMB1 REXO1 PDE10A RANBP17 HAL PLIN4 SALL1 KLF5 SCMH1 SGK1
